Paper: PMC10686121
Gene lists read by software from the paper's tables and supplementary files (Rummagene). Names were converted to human gene symbols, whatever the organism studied; row order is not kept.

Column: CAI2-2-203.nxml--Prostate_specific_marker
Caption: neuroendocrine cells. These cells are differentiated by their genetic makeup and cell‐specific markers (Table **1**)  Prostate‐specific markers and location in prostate cellsPSAARPSMAPSCAAMACRPSAPTMPRSS2‐ERGPCA3Homeobox gene NKX3.1HOXB13KLK4Prostate secretory protein (PSP94)KLK2
Genes (8): AMACR AR FOLH1 HOXB13 KLK2 KLK4 PSAP PSCA
